Paper: PMC11731414
Source: Rummagene, which extracts columns of genes from supplementary tables. Genes are given as human symbols even where the study used another organism, and not in the table's order.

Column: 12885_2025_13473_MOESM2_ESM.pdf-0-Unnamed_0
Genes (15): CD24 CD274 CD47 MEF2D SLC44A4 TRIM11 TRIM2 TRIM24 TRIM31 TRIM32 TRIM44 TRIM47 TRIM59 TRIM6 VSIR
